Paper: PMC10545891 (part 1 of 5)
Gene lists read by software from the paper's tables and supplementary files (Rummagene). Names were converted to human gene symbols, whatever the organism studied; row order is not kept.

Column: CTM2-13-e1429-s002.xls-Table_S3-Unnamed_0
Caption: cells, unbiasedly determined by their gene profiles and canonical markers (Figure 1C and Table **S3**)  Supporting Information  Click here for additional data file
Genes (565): A2M, ABI3BP, ABRACL, ACAN, ACAP1, ADAM28, ADGRE5, ADIRF, AEBP1, AFF3, AIF1, AKR1B10, ALOX5AP, ANKH, ANKRD12, ANKRD44, APBB1IP, APOBEC3G, APOC1, APOD, APP, AREG, ARHGAP15, ARHGDIB, ARHGEF1, ARL4C, ARRB2, ASPH, BANK1, BCL11B, BCL2A1, BEX3, BGN, BICC1, BIN2, BLK, BNIP3, BTG1, BTG2, C11orf96, C19orf33, C1QA, C1QB, C1QC, C1QTNF3, C1R, C1S, C1orf162, C5AR1, C7, CA3, CALD1, CALHM6, CALM1, CALU, CAV1, CAV2, CAVIN1, CCL2, CCL3, CCL3L1, CCL4L2, CCL5, CCN1, CCN2, CCND1, CCND3, CCNH, CCR7, CD109, CD14, CD163, CD19, CD2, CD24, CD247, CD27, CD37, CD3D, CD3E, CD3G, CD4, CD44, CD48, CD5, CD52, CD53, CD55, CD6, CD68, CD69, CD7, CD74, CD79A, CD79B, CD82, CD83, CD86, CD96, CDC42EP5, CDC42SE2, CDH11, CDKN1B, CEBPB, CELF2, CFH, CFL1, CHPF, CKAP4, CLDN1, CLEC11A, CLEC12A, CLEC2B, CLEC7A, CLIC4, CLU, CMTM2, CNN2, CNN3, COL18A1, COL1A1, COL1A2, COL2A1, COL3A1, COL4A1, COL4A2, COL6A1, COL6A2, COL8A1, COLEC12, COPZ2, CORO1A, COTL1, COX7A1, COXFA4L2, CREM, CRIP1, CRIP2, CRISPLD2, CRYAB, CSF1R, CSF3R, CST7, CTHRC1, CTSB, CTSH, CTSK, CTSS, CTSW, CTSZ, CXCL16, CXCL8, CXCR3, CXCR4, CXCR5, CYBA, CYBB, CYP1B1, CYTIP, DAZAP2, DCN, DDIT4, DDX24, DDX5, DDX51, DEF6, DIO2, DKK3, DNAJA1, DNAJB1, DOK2, DSG2, DST, DUSP1, DUSP11, DUSP2, DUSP5, ECM1, ECRG4, EEF1D, EFEMP1, EGR1, EHD3, EMB, EMILIN1, EML4, EMP1, EMP2, ETS1, EVL, EZR, F3, FAM107B, FBLN1, FCER1G, FCGR3B, FCMR, FCRLA, FHL1, FKBP10, FLT3LG, FMOD, FN1, FNBP1, FOXS1, FPR1, FXYD5, FYB1, FYN, G0S2, GALNT3, GATA3, GBP5, GEM, GGT5, GIMAP7, GJA1, GLUL, GMFG, GNG2, GPC3, GPR183, GPSM3, GSN, GSTM3, GZMA, GZMK, GZMM, H3-3B, H4C3, HBEGF, HCLS1, HCST, HDLBP, HERPUD1, HEYL, HLA-A, HLA-B, HLA-C, HLA-DMA, HLA-DMB, HLA-DPA1, HLA-DPB1, HLA-DQA1, HLA-DQB1, HLA-DRA, HLA-DRB1, HLA-DRB5, HLA-E, HLA-F, HMGB1, HMOX1, HNRNPA1, HNRNPA2B1, HNRNPDL, HOPX, HSP90AA1, HSPA1B, HSPA8, HTRA1, ICAM3, ICOS, ID2, ID3, ID4, IER2, IFI27, IFI30, IFITM1, IFITM2, IFITM3, IGFBP2, IGFBP4, IGFBP5, IGFBP6, IGFBP7, IGSF6, IKZF1, IL10RA, IL16, IL1B, IL2RB, IL2RG, IL32, IL7R, IRF1, IRF8, ISG20, ISLR, ITGA3, ITGA4, ITGAX, ITGB2, JAK1, JCHAIN, JUN, JUNB, JUND, KLF6, KLRB1, KRT18, KRT19, KRT8, LAMA2, LAMA4, LAMB1, LAPTM5, LAT, LCK, LCP1, LCP2, LDHB, LEPROTL1, LGALS9, LHFPL6, LIMD2, LIME1, LSP1, LST1, LTB, LTBP1, LTBP2, LTBP4, LUM, LY86, LY9, LYN, LYZ, MAFB, MAP1B, MARCKS, MATN2, MBNL1, MEF2C, METRNL, MFGE8, MGP, MGST1, MIA, MMP14, MNDA, MRGPRX3, MS4A1, MS4A6A, MS4A7, MSN, MT-ATP6, MT-ATP8, MT-CO1, MT-CO2, MT-CO3, MT-CYB, MT-ND3, MT1E, MT1G, MT2A, MXRA8, MYH9, MYL12A, MYL9, NAMPT, NCF1, NFKBIA, NFKBIZ, NHERF1, NIBAN3, NKG7, NNMT, NOP53, NPC2, NR2F2, NR4A1, NR4A2, NR4A3, NUPR1, OAF, OLFML2B, OLFML3, PABPC1, PARP8, PAXX, PCOLCE, PDCD4, PDE1A, PDE4B, PDGFRB, PDLIM1, PERP, PFN1, PHACTR1, PHLDA1, PHLDA3, PIK3R1, PIM2, PLAAT4, PLAC9, PLAUR, PLEK, PLEKHO1, PLTP, PNRC1, PON2, POU2AF1, POU2F2, PPFIBP1, PPP1R3C, PPP2R5C, PRDX4, PRELP, PRKCB, PRKCH, PRSS23, PSMB9, PSME1, PTGDS, PTGER4, PTMA, PTMS, PTPN7, PTPRC, PTPRCAP, PTPRE, PYCARD, RAB31, RAB3B, RAC2, RALGPS2, RAPGEF5, RARRES2, RASAL3, RBM38, RBP1, RBPMS, RCSD1, REL, RESF1, RGS1, RGS10, RGS11, RGS2, RHOBTB3, RHOF, RHOH, RIPOR2, RPL36AL, RPS29, RPSA, RSRP1, RUNX3, S100A1, S100A13, S100A4, S100A8, S100A9, SAMHD1, SAMSN1, SARAF, SAT1, SEL1L3, SELENOM, SELL, SELPLG, SEPTIN1, SEPTIN6, SEPTIN9, SERPINA1, SERPINA11, SERPINA3, SERPINE1, SERPINF1, SERPING1, SF1, SFRP4, SGK1, SH2D2A, SH3BGRL3, SKAP1, SKIL, SLA, SLC2A3, SLC38A1, SMAP2, SMCHD1, SMDT1, SNCG, SNORC, SOCS1, SOD2, SOD3, SON, SOX9, SPARC, SPARCL1, SPI1, SPIB, SPOCK2, SPON2, SPTBN1, SRGN, SRSF7, STAT4, STK17A, STK17B, STK4, SUN2, SWAP70, SYNGR2, TAGAP, TAGLN, TAGLN2, TAMALIN, TBC1D10C, TBXT, TC2N, TCEA3, TCF4, TCF7, TENT5C, TF, TFPI, TGFA, TGFB1, THBS1, THBS2, TIMP1, TIMP2, TIMP3, TLE5, TMA7, TMEM176B, TMSB4X, TNC, TNFAIP3, TNFRSF13C, TPM1, TPM2, TPM4, TRAF3IP3, TRIL, TSC22D1, TSC22D3, TSPAN7, TUBA4A, TXNIP, TYMP, TYROBP, UACA, UBALD2, UBB, UBE2S, VCAN, VPREB3, WAS, WIPF1, WWP2, WWTR1, YBX3, YPEL5, YWHAB, YWHAZ, ZAP70, ZFP36, ZFP36L1, ZFP36L2, ZNF331

Column: CTM2-13-e1429-s002.xls-Table_S3-Unnamed_7
Caption: cells, unbiasedly determined by their gene profiles and canonical markers (Figure 1C and Table **S3**)  Supporting Information  Click here for additional data file
Genes (560): A2M, ABI3BP, ABRACL, ACAN, ACAP1, ADAM28, ADGRE5, ADIRF, AEBP1, AFF3, AIF1, AKR1B10, ALOX5AP, ANKH, ANKRD12, ANKRD44, APBB1IP, APOBEC3G, APOC1, APOD, APP, AREG, ARHGAP15, ARHGDIB, ARHGEF1, ARL4C, ARRB2, ASPH, BANK1, BCL11B, BCL2A1, BEX3, BGN, BICC1, BIN2, BLK, BNIP3, BTG1, BTG2, C11orf96, C19orf33, C1QA, C1QB, C1QC, C1QTNF3, C1R, C1S, C1orf162, C5AR1, C7, CA3, CALD1, CALHM6, CALM1, CALU, CAV1, CAV2, CAVIN1, CCL2, CCL3, CCL3L1, CCL4L2, CCL5, CCN1, CCN2, CCND1, CCND3, CCNH, CCR7, CD109, CD14, CD163, CD19, CD2, CD24, CD247, CD27, CD37, CD3D, CD3E, CD3G, CD4, CD44, CD48, CD5, CD52, CD53, CD55, CD6, CD68, CD69, CD7, CD74, CD79A, CD79B, CD82, CD83, CD86, CD96, CDC42EP5, CDC42SE2, CDH11, CDKN1B, CEBPB, CELF2, CFH, CFL1, CHPF, CKAP4, CLDN1, CLEC11A, CLEC2B, CLEC7A, CLIC4, CLU, CMTM2, CNN2, CNN3, COL18A1, COL1A1, COL1A2, COL2A1, COL3A1, COL4A1, COL4A2, COL6A1, COL6A2, COL8A1, COLEC12, COPZ2, CORO1A, COTL1, COX7A1, COXFA4L2, CREM, CRIP1, CRIP2, CRISPLD2, CRYAB, CSF1R, CSF3R, CST7, CTHRC1, CTSB, CTSH, CTSK, CTSS, CTSW, CTSZ, CXCL16, CXCL8, CXCR3, CXCR4, CXCR5, CYBA, CYBB, CYP1B1, CYTIP, DAZAP2, DCN, DDIT4, DDX24, DDX5, DEF6, DIO2, DKK3, DNAJA1, DNAJB1, DOK2, DSG2, DST, DUSP1, DUSP2, DUSP5, ECM1, ECRG4, EEF1D, EFEMP1, EGR1, EHD3, EMB, EMILIN1, EML4, EMP1, EMP2, ETS1, EVL, EZR, F3, FAM107B, FBLN1, FCER1G, FCGR3B, FCMR, FCRLA, FHL1, FKBP10, FLT3LG, FMOD, FN1, FNBP1, FOXS1, FPR1, FXYD5, FYB1, FYN, G0S2, GALNT3, GATA3, GBP5, GEM, GGT5, GIMAP7, GJA1, GLUL, GMFG, GNG2, GPC3, GPR183, GPSM3, GSN, GSTM3, GZMA, GZMK, GZMM, H3-3B, H4C3, HBEGF, HCLS1, HCST, HDLBP, HERPUD1, HEYL, HLA-A, HLA-B, HLA-C, HLA-DMA, HLA-DMB, HLA-DPA1, HLA-DPB1, HLA-DQA1, HLA-DQB1, HLA-DRA, HLA-DRB1, HLA-DRB5, HLA-E, HLA-F, HMGB1, HMOX1, HNRNPA1, HNRNPA2B1, HNRNPDL, HOPX, HSP90AA1, HSPA1B, HSPA8, HTRA1, ICAM3, ICOS, ID2, ID3, ID4, IER2, IFI27, IFI30, IFITM1, IFITM2, IFITM3, IGFBP2, IGFBP4, IGFBP5, IGFBP6, IGFBP7, IGSF6, IKZF1, IL10RA, IL16, IL1B, IL2RB, IL2RG, IL32, IL7R, IRF1, IRF8, ISG20, ISLR, ITGA3, ITGA4, ITGAX, ITGB2, JAK1, JCHAIN, JUN, JUNB, JUND, KLF6, KLRB1, KRT18, KRT19, KRT8, LAMA2, LAMA4, LAMB1, LAPTM5, LAT, LCK, LCP1, LCP2, LDHB, LEPROTL1, LGALS9, LHFPL6, LIMD2, LIME1, LSP1, LST1, LTB, LTBP1, LTBP2, LTBP4, LUM, LY86, LY9, LYN, LYZ, MAFB, MAP1B, MARCKS, MATN2, MBNL1, MEF2C, METRNL, MFGE8, MGP, MGST1, MIA, MMP14, MNDA, MRGPRX3, MS4A1, MS4A6A, MS4A7, MSN, MT-ATP6, MT-ATP8, MT-CO1, MT-CO2, MT-CO3, MT-CYB, MT-ND3, MT1E, MT1G, MT2A, MXRA8, MYH9, MYL12A, MYL9, NAMPT, NCF1, NFKBIA, NFKBIZ, NHERF1, NIBAN3, NKG7, NNMT, NOP53, NPC2, NR2F2, NR4A1, NR4A2, NR4A3, NUPR1, OAF, OLFML2B, OLFML3, PABPC1, PARP8, PAXX, PCOLCE, PDCD4, PDE1A, PDE4B, PDGFRB, PDLIM1, PERP, PFN1, PHACTR1, PHLDA1, PHLDA3, PIK3R1, PIM2, PLAAT4, PLAC9, PLAUR, PLEK, PLEKHO1, PLTP, PNRC1, PON2, POU2AF1, POU2F2, PPFIBP1, PPP1R3C, PPP2R5C, PRDX4, PRELP, PRKCB, PRKCH, PRSS23, PSMB9, PSME1, PTGDS, PTGER4, PTMA, PTMS, PTPN7, PTPRC, PTPRCAP, PTPRE, PYCARD, RAB31, RAB3B, RAC2, RALGPS2, RAPGEF5, RARRES2, RASAL3, RBM38, RBP1, RBPMS, RCSD1, REL, RESF1, RGS1, RGS10, RGS2, RHOBTB3, RHOF, RHOH, RIPOR2, RPL36AL, RPS29, RPSA, RSRP1, RUNX3, S100A1, S100A13, S100A4, S100A8, S100A9, SAMHD1, SAMSN1, SARAF, SAT1, SEL1L3, SELENOM, SELL, SELPLG, SEPTIN1, SEPTIN6, SEPTIN9, SERPINA1, SERPINA3, SERPINE1, SERPINF1, SERPING1, SF1, SFRP4, SGK1, SH2D2A, SH3BGRL3, SKAP1, SKIL, SLA, SLC2A3, SLC38A1, SMAP2, SMCHD1, SMDT1, SNCG, SNORC, SOCS1, SOD2, SOD3, SON, SOX9, SPARC, SPARCL1, SPI1, SPIB, SPOCK2, SPON2, SPTBN1, SRGN, SRSF7, STAT4, STK17A, STK17B, STK4, SUN2, SWAP70, SYNGR2, TAGAP, TAGLN, TAGLN2, TAMALIN, TBC1D10C, TBXT, TC2N, TCEA3, TCF4, TCF7, TENT5C, TF, TFPI, TGFA, TGFB1, THBS1, THBS2, TIMP1, TIMP2, TIMP3, TLE5, TMA7, TMEM176B, TMSB4X, TNC, TNFAIP3, TNFRSF13C, TPM1, TPM2, TPM4, TRAF3IP3, TRIL, TSC22D1, TSC22D3, TSPAN7, TUBA4A, TXNIP, TYMP, TYROBP, UACA, UBALD2, UBB, UBE2S, VCAN, VPREB3, WAS, WIPF1, WWP2, WWTR1, YBX3, YPEL5, YWHAB, YWHAZ, ZAP70, ZFP36, ZFP36L1, ZFP36L2, ZNF331

Column: CTM2-13-e1429-s002.xls-Table_S4-Unnamed_0
Caption: cells, unbiasedly determined by their gene profiles and canonical markers (Figure 1C and Table **S3**)  Supporting Information  Click here for additional data file
Genes (1961): AAAS, ABCC1, ABHD15, ABHD17A, ABI3, ABLIM1, ABRACL, ACAA2, ACADVL, ACAN, ACAT2, ACOT7, ACP1, ACP5, ACTB, ACTG1, ACTN4, ACTR2, ACTR3, ADAM10, ADAM19, ADAM8, ADD3, ADGRE5, ADGRG1, ADI1, ADIRF, ADSS2, AEBP1, AFF3, AFF4, AGPAT5, AGTRAP, AHCY, AHNAK, AHR, AHSA1, AIF1, AIP, AKIRIN2, AKNA, AKR1B10, AKT1, ALAS1, ALDH16A1, ALDOA, ALDOC, ALG3, ALOX5AP, ALYREF, AMD1, ANAPC11, ANKRD10, ANKRD12, ANKRD13D, ANKRD37, ANP32A, ANP32B, ANP32E, ANTXR2, ANXA1, ANXA11, ANXA2, ANXA2R, ANXA5, ANXA6, ANXA7, AOAH, AP1S2, AP2S1, APEX1, APLP2, APMAP, APOBEC3C, APOBEC3G, APOBEC3H, APOC1, APOD, APOE, APP, APPL1, AQP3, AREG, ARF6, ARHGAP10, ARHGAP15, ARHGAP9, ARHGDIA, ARHGDIB, ARHGEF3, ARHGEF7, ARID1B, ARID4A, ARID5A, ARID5B, ARL4A, ARL4C, ARL6IP1, ARL6IP4, ARL6IP5, ARL6IP6, ARPC1A, ARPC1B, ARPC2, ARPC3, ARPC4, ARPC5, ARPC5L, ARRB2, ARRDC2, ASAH1, ASF1B, ASPH, ASXL1, ATAD2, ATF3, ATF4, ATL3, ATM, ATOX1, ATP1B1, ATP1B3, ATP5F1A, ATP5F1B, ATP5F1C, ATP5F1D, ATP5F1E, ATP5IF1, ATP5MC2, ATP5MC3, ATP5ME, ATP5MF, ATP5MJ, ATP5PB, ATP5PD, ATP5PF, ATP5PO, ATP6V0B, ATP6V0C, ATP6V0E1, ATP6V1B2, ATRAID, ATRX, AUP1, AZIN1, B2M, B4GALT1, BACC1, BAG3, BANF1, BATF, BATF2, BAZ1A, BAZ1B, BBLN, BCAS2, BCL2, BCL3, BECN1, BEX3, BFAR, BHLHE40, BIN2, BIRC3, BLOC1S1, BLVRA, BNIP3, BOLA3, BPTF, BRD2, BRI3, BRK1, BSG, BST2, BTG1, BTG2, BTG3, BTLA, BTN3A2, BUB3, BZW1, C12orf75, C1QA, C1QB, C1QBP, C1QC, C1QTNF3, C1orf162, C1orf21, C20orf204, CA2, CA3, CAB39, CACYBP, CALM1, CALM3, CALR, CALU, CAMTA1, CANX, CAP1, CAPG, CAPZA2, CAPZB, CARD16, CARHSP1, CASK, CASP1, CASP3, CASP8, CASP8AP2, CAT, CAV1, CAV2, CBFB, CBLB, CBR1, CBX3, CBX5, CCDC107, CCDC12, CCDC167, CCDC69, CCDC71L, CCDC90B, CCL20, CCL3, CCL4, CCL4L2, CCL5, CCM2, CCN1, CCN2, CCND1, CCND2, CCND3, CCNDBP1, CCNG2, CCNH, CCNI, CCNL1, CCR6, CCR7, CCR8, CCT2, CCT3, CCT4, CCT5, CCT6A, CCT8, CD109, CD164, CD2, CD24, CD247, CD27, CD28, CD300A, CD320, CD3D, CD3E, CD3G, CD4, CD40LG, CD44, CD47, CD48, CD5, CD52, CD53, CD55, CD58, CD59, CD6, CD63, CD68, CD69, CD7, CD72, CD74, CD81, CD82, CD83, CD8A, CD8B, CD99, CDC123, CDC25B, CDC42, CDC42EP3, CDC42SE1, CDK2AP1, CDK2AP2, CDK4, CDKN1A, CDKN1B, CDKN2A, CDKN2D, CDT1, CDV3, CEBPD, CELF2, CENPC, CENPF, CENPK, CENPM, CENPU, CENPX, CERK, CFAP36, CFH, CFL1, CFLAR, CGAS, CHCHD10, CHCHD2, CHD1, CHD2, CHEK1, CHKA, CHMP1B, CHMP2A, CHMP4A, CHORDC1, CHST11, CHST12, CHURC1, CIAO2A, CIB1, CILK1, CIRBP, CISH, CITED2, CITED4, CKLF, CKS1B, CKS2, CLDND1, CLEC2B, CLEC2D, CLIC1, CLIC3, CLK1, CLSPN, CLTA, CLU, CMC1, CMC2, CMTM3, CMTM6, CMTM7, CNIH1, CNN2, CNN3, CNOT2, CNPY2, CNPY3, COL2A1, COMMD4, COMMD7, COMT, COMTD1, COPS3, COPS6, CORO1A, CORO1B, COTL1, COX16, COX17, COX20, COX5A, COX5B, COX6A1, COX6C, COX7A1, COX7A2L, COX7B, COX7C, COX8A, COXFA4, COXFA4L2, CPNE1, CR2, CREB3L2, CRELD2, CREM, CRIP1, CRTAM, CRTAP, CRYAB, CRYBG1, CSF2, CSK, CSNK1D, CSNK2B, CSRNP1, CSRP1, CST3, CST7, CSTB, CTBP1, CTLA4, CTNNB1, CTR9, CTSA, CTSB, CTSC, CTSD, CTSH, CTSL, CTSS, CTSW, CTSZ, CWC27, CX3CR1, CXCR3, CXCR4, CXCR6, CXXC5, CYB5A, CYBA, CYC1, CYCS, CYLD, CYRIB, CYTH1, CYTIP, DAD1, DARS1, DAZAP1, DBI, DBNL, DCAF11, DCTPP1, DCXR, DDB1, DDB2, DDIT3, DDIT4, DDOST, DDX17, DDX21, DDX24, DDX39A, DDX3Y, DEDD2, DEK, DENND2D, DGKZ, DHFR, DHRS3, DHRS4L2, DHRS7, DHX36, DLL1, DLX2, DNAJA1, DNAJA4, DNAJB1, DNAJB4, DNAJB6, DNAJB9, DNAJC1, DNAJC15, DNAJC8, DNAJC9, DNMT1, DNPH1, DNTTIP2, DOK2, DPP4, DPP9, DRAP1, DST, DSTN, DTYMK, DUSP1, DUSP11, DUSP12, DUSP16, DUSP2, DUSP21, DUSP22, DUSP23, DUSP4, DUSP5, DUSP6, DUT, DYM, DYNC1I2, DYNLL1, DYNLRB1, DYNLT2B, E2F1, EBP, ECH1, ECHS1, ECRG4, EEF1A1, EEF1B2, EEF1G, EEF2, EFEMP1, EFHD2, EGR1, EID1, EIF1AX, EIF1AY, EIF3A, EIF3D, EIF3E, EIF3G, EIF3I, EIF3L, EIF4A1, EIF4A2, EIF4A3, EIF4B, EIF4EBP1, EIF5, EIF5A, EIF5B, ELL2, ELOVL5, EML4, EMP2, EMP3, ENO1, ENSA, ENTPD6, EPC1, EPRS1, EPSTI1, ERH, ERI3, ERLEC1, ERN1, ERO1A, ERP29, ESYT1, ESYT2, ETFA, ETHE1, ETS1, ETV3, EVI2A, EVL, EWSR1, FABP5, FAM107B, FAM110A, FAM117A, FAM177A1, FAS, FBL, FBLN7, FBXO34, FCER1G, FCGR3A, FCMR, FCRL6, FDFT1, FDPS, FEN1, FERMT3, FGFBP2, FGFR1OP2, FGR, FH, FIBP, FIS1, FKBP11, FKBP1A, FKBP2, FKBP4, FKBP5, FLNA, FLT3LG, FMOD, FN1, FN3KRP, FNBP1, FOS, FOSB, FOSL2, FOXN3, FOXO1, FOXP1, FOXP3, FPGS, FTH1, FTL, FUS, FXYD5, FYB1, FYN, FYTTD1, G3BP1, G3BP2, GABARAP, GABARAPL1, GADD45A, GADD45B, GADD45G, GADD45GIP1, GAPDH, GATA3, GBP2, GBP4, GBP5, GDE1, GDI2, GET3, GFUS, GGCT, GIMAP4, GIMAP7, GINS2, GK, GLCCI1, GLIPR2, GLO1, GLRX, GLRX2, GLRX5, GLUL, GMFG, GNA13, GNA15, GNAI2, GNAI3, GNAQ, GNAS, GNG2, GNG5, GNLY, GNPTAB, GOLGA8B, GPAA1, GPBP1, GPI, GPR174, GPR183, GPR65, GPS2, GPSM3, GPX4, GRAMD1A, GRB2, GRINA, GRN, GRSF1, GSN, GSPT1, GSTK1, GSTO1, GSTP1, GTF3A, GTF3C6, GUK1, GUSB, GYG1, GYPC, GZMA, GZMB, GZMH, GZMK, GZMM, H1-10, H1-2, H2AJ, H2AX, H2AZ1, H2AZ2, H3-3A, H3-3B, H4C3, HACD3, HAUS1, HAX1, HBP1, HCFC1, HCFC1R1, HCLS1, HCST, HDAC1, HDDC2, HDGF, HDLBP, HELLS, HERPUD1, HIGD2A, HINT1, HINT2, HIPK2, HIRIP3, HLA-A, HLA-B, HLA-C, HLA-DMA, HLA-DPA1, HLA-DPB1, HLA-DQA1, HLA-DQB1, HLA-DRA, HLA-DRB1, HLA-DRB5, HLA-E, HLA-F, HM13, HMGA1, HMGB1, HMGB2, HMGN1, HMGN2, HMGN3, HMOX2, HNRNPA0, HNRNPA1, HNRNPA2B1, HNRNPA3, HNRNPAB, HNRNPC, HNRNPD, HNRNPDL, HNRNPF, HNRNPH3, HNRNPK, HNRNPL, HNRNPLL, HNRNPM, HNRNPR, HNRNPU, HNRNPUL2, HOOK2, HOPX, HPF1, HPGDS, HPRT1, HSBP1, HSD17B10, HSH2D, HSP90AA1, HSP90AB1, HSP90B1, HSPA1A, HSPA1B, HSPA4, HSPA5, HSPA6, HSPA8, HSPB1, HSPD1, HSPE1, HSPH1, ICAM1, ICAM3, ICOS, ID2, ID3, IDH2, IDH3G, IDI1, IER2, IER3, IER3IP1, IER5, IER5L, IFI16, IFI27L1, IFI27L2, IFI30, IFI6, IFITM1, IFITM2, IFITM3, IFNAR2, IFNG, IFNGR1, IFRD1, IFT25, IFT57, IGFBP2, IGFBP4, IGFLR1, IKZF2, IKZF3, IL10RA, IL12RB1, IL13, IL16, IL17RB, IL1R1, IL2RA, IL2RB, IL2RG, IL32, IL4I1, IL6ST, IL7R, ILF2, ILK, IMPDH1, IMPDH2, INPP4A, INPP4B, INTS6, IQGAP1, IQGAP2, IRF1, IRF2BP2, IRF9, IRS2, ISCU, ISG15, ISG20, ISOC1, ITGA2B, ITGAE, ITGAL, ITGB1, ITGB2, ITK, ITM2A, ITM2B, ITM2C, IVNS1ABP, JAK1, JAML, JMJD6, JMY, JUN, JUNB, JUND, KAT6B, KDELR1, KDELR2, KDM5B, KDM6B, KIAA1143, KIF22, KIF5B, KIR2DL4, KIT, KLF11, KLF13, KLF2, KLF6, KLHL6, KLRB1, KLRC1, KLRC2, KLRC3, KLRD1, KLRF1, KLRG1, KLRK1, KMT2E, KPNA2, KPNB1, KRT13, KRT18, KRT19, KRT8, KRT81, KRT86, LAG3, LAGE3, LAIR2, LAMP1, LAMTOR4, LAP3, LAPTM4A, LAPTM4B, LAPTM5, LASP1, LAT2, LAYN, LBH, LCK, LCP1, LDHA, LDHB, LEF1, LEPROTL1, LETMD1, LFNG, LGALS1, LGALS12, LGALS13, LGALS14, LGALS3, LHPP, LIF, LIG1, LIMD2, LIME1, LIMS1, LITAF, LMBRD1, LMNA, LMNB1, LMO4, LOC102724023, LRP10, LSM2, LSM3, LSM4, LSM5, LSM6, LSP1, LST1, LTA, LTA4H, LTAP1, LTB, LUC7L3, LY6E, LYAR, LYPLA2, LYST, MACF1, MACROH2A1, MAD2L2, MAF, MAF1, MAFF, MAGOHB, MAL, MAN1A2, MANF, MAP1LC3B, MAP2K1, MAP2K2, MAP3K8, MAP4K2, MAPK1, MAPK1IP1L, MAPKAPK2, MAPKAPK3, MAPRE2, MAT2B, MATK, MAZ, MBNL2, MBOAT7, MBP, MCL1, MCM2, MCM3, MCM4, MCM5, MCM6, MCM7, MCMBP, MCTP2, MCUB, MCUR1, MDFIC, MDH1, MDH2, MEA1, MED30, METRNL, METTL26, METTL9, MFGE8, MFNG, MGAT1, MGAT4A, MGAT5, MGST1, MGST3, MIA, MICOS10, MID1IP1, MIDN, MIF, MIS18BP1, MKI67, MKNK2, MLEC, MLF2, MLST8, MOB4, MORF4L2, MPEG1, MPG, MPHOSPH8, MRGPRX3, MRPL11, MRPL14, MRPL16, MRPL17, MRPL18, MRPL20, MRPL3, MRPL33, MRPL37, MRPL51, MRPL54, MRPL57, MRPS21, MRPS24, MRPS26, MRPS33, MRPS6, MSH2, MSN, MT-ATP8, MT-CO1, MT-CO2, MT-CO3, MT-CYB, MT-ND3, MT-ND4, MT-ND4L, MT-ND5, MT-ND6, MT1E, MT1X, MT2A, MTA2, MTCH1, MTCH2, MTHFD1, MTHFD2, MXD4, MXRA7, MYADM, MYBL1, MYC, MYCBP, MYCBP2, MYDGF, MYH9, MYL12A, MYL12B, MYL6, MYLIP, MYO1F, MYO1G, MZT2A, MZT2B, NAA20, NACA, NAGK, NAMPT, NAP1L1, NAP1L4, NASP, NBDY, NBL1, NCAPD3, NCAPG2, NCF1, NCF4, NCK2, NCOA7, NCOR2, NCR2, NCR3, NDFIP1, NDFIP2, NDUFA13, NDUFA2, NDUFA3, NDUFA6, NDUFA7, NDUFA9, NDUFAB1, NDUFAF8, NDUFB1, NDUFB10, NDUFB11, NDUFB2, NDUFB4, NDUFB5, NDUFB6, NDUFB7, NDUFC1, NDUFC2, NDUFS6, NDUFS8, NDUFV1, NDUFV2, NEDD8, NEDD9, NENF, NEU1, NFAT5, NFATC2, NFATC2IP, NFE2L2, NFIL3, NFKB1, NFKB2, NFKBIA, NFKBIZ, NGFR, NGRN, NHERF1, NHP2, NIBAN1, NICOL1, NINJ1, NKG7, NLRC5, NME1, NME2, NME3, NMRK1, NOLC1, NONO, NOP10, NOP16, NOP53, NOP56, NOP58, NOSIP, NPC2, NPM1, NR1D2, NR3C1, NR4A1, NR4A2, NR4A3, NRIP1, NRM, NSD3, NSMCE1, NT5E, NUCB1, NUCB2, NUCKS1, NUCLEOLIN, NUDC, NUDT1, NUDT21, NUDT4, NUDT5, NUP210, NUPR1, NUTF2, NXT1, OASL, OAZ1, OCIAD2, ODC1, ODF2L, OFD1, OGA, OST4, OSTC, OSTF1, OTUD5, OXCT1, OXNAD1, P2RY10, P2RY8, P4HB, PA2G4, PABPC1, PABPC4, PABPN1, PAFAH1B3, PAICS, PAIP2, PAK2, PAQR4, PARK7, PARP8, PAXX, PBX4, PBXIP1, PCBP1, PCBP2, PCED1B, PCLAF, PCNA, PDCD2, PDCD4, PDCD5, PDCL3, PDE1A, PDE4B, PDE4D, PDE7A, PDIA3, PDIA6, PDLIM1, PDZD11, PEBP1, PELI1, PER1, PERP, PET100, PFDN1, PFDN6, PFKFB3, PFKL, PFN1, PGAM1, PGK1, PGLS, PGP, PHACTR2, PHB1, PHF11, PHF19, PHF20, PHF5A, PHLDA1, PHPT1, PHTF2, PHYKPL, PIGQ, PIGT, PIK3CD, PIK3IP1, PIK3R1, PIM1, PIM2, PIM3, PKM, PKN1, PLAAT4, PLAC8, PLAUR, PLD3, PLEK, PLEKHA2, PLIN2, PLK3, PLP2, PLPP1, PLSCR1, PLSCR3, PMAIP1, PMF1, PMVK, PNISR, PNP, PNPLA2, PNRC1, POLD2, POLE4, POLR2I, POLR2L, POLR3K, POMP, PPA1, PPDPF, PPIA, PPIB, PPIH, PPM1B, PPM1G, PPP1CA, PPP1CB, PPP1CC, PPP1R12A, PPP1R14B, PPP1R15A, PPP1R18, PPP1R2, PPP2CA, PPP2R5C, PPP3CA, PPP3CC, PPP6R1, PRDM1, PRDX1, PRDX2, PRDX3, PRDX5, PRDX6, PRELID1, PRELP, PREX1, PRF1, PRKACB, PRKAR1A, PRKCH, PRKCSH, PRKDC, PRMT1, PRMT2, PRMT9, PRNP, PRPF38A, PRPF6, PRR5, PRRC2A, PRSS23, PSAP, PSIP1, PSMA1, PSMA2, PSMA3, PSMA5, PSMA6, PSMA7, PSMB1, PSMB10, PSMB2, PSMB3, PSMB4, PSMB6, PSMB7, PSMB8, PSMB9, PSMC3, PSMC5, PSMD11, PSMD13, PSMD14, PSMD2, PSMD7, PSMD8, PSME1, PSME2, PSMF1, PSTPIP1, PTGDR, PTGDR2, PTGER2, PTGER4, PTGES3, PTMA, PTMS, PTPN1, PTPN13, PTPN18, PTPN22, PTPN4, PTPN6, PTPN7, PTPRC, PTPRCAP, PTPRE, PTPRJ, PTTG1, PTTG1IP, PYCARD, PYHIN1, QKI, RAB10, RAB11B, RAB11FIP1, RAB1B, RAB29, RAB3B, RAB5C, RAB5IF, RABAC1, RAC1, RAC2, RACK1, RAD21, RAD23A, RALA, RALBP1, RALY, RAN, RANBP1, RANBP2, RANBP9, RAP1A, RAP1B, RAPGEF5, RARRES2, RASA2, RASA3, RASAL3, RASD1, RASGRP1, RASSF1, RBBP4, RBBP6, RBM17, RBM3, RBM38, RBM39, RBMS1, RBPJ, RBX1, RCAN3, RCN2, RCSD1, RECQL, REEP3, REL, RELB, RESF1, REV3L, REXO2, RFC2, RFTN1, RGCC, RGL4, RGS1, RGS10, RGS11, RGS12, RGS16, RGS19, RGS2, RGS21, RGS22, RHAG, RHBDD2, RHEB, RHOA, RHOB, RHOBTB3, RHOC, RHOG, RHOH, RILPL2, RIN3, RIPK2, RIPOR2, RNASE1, RNASEH2A, RNASEH2B, RNASEH2C, RNASEK, RNF130, RNF145, RNF149, RNF166, RNF167, RNF168, RNF181, RNF187, RNF19A, RNF213, RNPEPL1, ROMO1, RORA, RORC, RPA1, RPA2, RPA3, RPL10, RPL10A, RPL11, RPL12, RPL13, RPL13A, RPL15, RPL17, RPL18, RPL18A, RPL19, RPL22, RPL22L1, RPL23, RPL24, RPL26, RPL27, RPL27A, RPL28, RPL29, RPL3, RPL31, RPL32, RPL34, RPL35, RPL36, RPL36A, RPL36AL, RPL37, RPL37A, RPL39, RPL39L, RPL4, RPL41, RPL5, RPL7, RPL7A, RPL8, RPL9, RPLP0, RPLP1, RPS11, RPS12, RPS14, RPS15A, RPS18, RPS19, RPS2, RPS20, RPS24, RPS26, RPS27, RPS27A, RPS27L, RPS29, RPS4X, RPS4Y1, RPS5, RPS6, RPS6KA3, RPS8, RPS9, RPSA, RPSA2, RRBP1, RRM1, RSBN1, RSBN1L, RSRC2, RSRP1, RTKN2, RTN3, RTN4, RTRAF, RUNX3, S100A1, S100A10, S100A11, S100A12, S100A13, S100A4, S100A6, S100B, S1PR5, SAE1, SAMD3, SAMHD1, SAMSN1, SAP18, SARAF, SASH3, SAT1, SATB1, SCAND1, SCML4, SCX, SDCBP, SDF2L1, SDF4, SEC11A, SEC11C, SEC13, SEC14L1, SEC61A1, SEC61B, SEC61G, SELENOH, SELENOK, SELENOM, SELENOP, SELENOS, SELENOW, SELL, SELPLG, SEPTIN1, SEPTIN11, SEPTIN12, SEPTIN2, SEPTIN6, SEPTIN7, SERBP1, SERF2, SERP1, SERPINB1, SERPINB9, SERPINH1, SERTAD1, SESN1, SET, SF3A2, SF3B2, SF3B6, SFPQ, SFT2D1, SGK1, SH2D1A, SH2D1B, SH2D2A, SH3BGRL, SH3BGRL3, SH3BP1, SH3GLB2, SH3KBP1, SHANK3, SHISA5, SHKBP1, SHMT2, SIGMAR1, SIK3, SIRPG, SIT1, SIVA1, SKAP1, SKIL, SKP1, SKP2, SLA, SLA2, SLAMF1, SLBP, SLC16A3, SLC20A1, SLC25A3, SLC25A36, SLC25A39, SLC25A5, SLC25A6, SLC2A3, SLC2A4RG, SLC38A1, SLC3A2, SLC4A10, SLC7A5, SLTM, SMAP1, SMAP2, SMARCB1, SMC1A, SMC2, SMC3, SMC4, SMCHD1, SMIM26, SMS, SNAP23, SNORC, SNRK, SNRNP25, SNRNP40, SNRNP70, SNRPA, SNRPB, SNRPC, SNRPD1, SNRPE, SNRPF, SNRPG, SNU13, SNX3, SNX31, SNX5, SNX9, SOCS1, SOCS2, SOCS3, SOD1, SOD2, SON, SORL1, SPATS2L, SPG21, SPI1, SPN, SPOCK2, SPON2, SPP1, SPRY1, SPRY2, SPSB3, SPTBN1, SQSTM1, SRGN, SRI, SRM, SRP72, SRP9, SRPK1, SRPK2, SRRM2, SRSF10, SRSF11, SRSF2, SRSF4, SRSF5, SRSF7, SRSF9, SSPN, SSR2, SSR3, SSR4, SSRP1, ST13, ST3GAL1, STAM, STARD3, STAT1, STAT3, STING1, STIP1, STK17A, STK17B, STMN1, STMP1, STOM, STRAP, STXBP2, SUB1, SUMO2, SUN2, SUPT16H, SUSD3, SYAP1, SYNE1, SYNE2, SYNGR2, SYNRG, SYPL1, SYTL1, SYTL3, TACC1, TAF15, TAF1D, TAF7, TAGAP, TAGLN2, TALDO1, TANK, TAP1, TAP2, TAX1BP1, TBC1D10C, TBC1D4, TBCB, TBX21, TBXT, TC2N, TCEAL4, TCF25, TCF7, TCIRG1, TCP1, TCP11, TECR, TENT5C, TERF2IP, TES, TESC, TESPA1, TEX30, TF, TFDP1, TFRC, TGFB1, TGFBR3, TGOLN2, THEM4, TIGIT, TIMM10, TIMM23, TIMP1, TIPARP, TK1, TKT, TLE1, TLE4, TLE5, TLK1, TLN1, TM7SF3, TM9SF2, TMA7, TMC8, TMED10, TMED2, TMED9, TMEM106C, TMEM109, TMEM123, TMEM14C, TMEM160, TMEM18, TMEM219, TMEM238, TMEM243, TMEM273, TMEM50A, TMIGD2, TMPO, TMSB10, TMSB4X, TMX1, TMX4, TNF, TNFAIP3, TNFAIP8, TNFRSF14, TNFRSF18, TNFRSF1B, TNFRSF25, TNFRSF4, TNFRSF9, TNFSF10, TNFSF11, TNFSF12, TNFSF13B, TNFSF14, TNFSF9, TNIK, TNIP1, TOB1, TOMM20, TOMM22, TOMM40, TOMM5, TOMM7, TOP2A, TOPBP1, TOX, TOX2, TP53I13, TPGS2, TPI1, TPM1, TPM3, TPM4, TPP1, TPST2, TPT1, TRA2A, TRA2B, TRADD, TRAF1, TRAF3IP3, TRAPPC1, TRAPPC5, TRAT1, TRIL, TRIM28, TRNAU1AP, TSC22D3, TSEN54, TSPO, TSPYL2, TSTD1, TTC38, TTC39C, TUBA1A, TUBA1B, TUBA1C, TUBA4A, TUBB, TUBB1, TUBB2A, TUBB4B, TUFM, TWF2, TXK, TXN, TXN2, TXNDC17, TXNIP, TYMP, TYMS, TYROBP, U2AF2, UBA1, UBA52, UBAC2, UBALD2, UBB, UBC, UBE2A, UBE2B, UBE2D2, UBE2H, UBE2J1, UBE2K, UBE2L3, UBE2L6, UBE2M, UBE2N, UBE2S, UBE3A, UCP2, UGCG, UGP2, UHRF1, UNG, UPP1, UQCC2, UQCR10, UQCR11, UQCRB, UQCRC1, UQCRFS1, UQCRH, UQCRQ, USO1, USP1, USP15, USP36, USP37, UXT, VAMP2, VAMP5, VBP1, VDAC1, VEGFA, VEGFB, VIM, VKORC1, VMA21, VOPP1, VRK1, VSIR, WAS, WBP2, WDR1, WDR11, WDR54, WDR83OS, WIPF1, WNK1, WSB1, WTAP, WWP2, XBP1, XCL1, XCL2, XRCC5, XRN2, YBX1, YBX3, YEATS4, YIPF3, YPEL3, YRDC, YTHDC1, YWHAB, YWHAE, YWHAH, YWHAQ, YY1, ZAP70, ZBTB1, ZBTB16, ZBTB38, ZBTB7A, ZC3H12A, ZC3H7A, ZC3HAV1, ZCRB1, ZDHHC12, ZEB2, ZFAND2A, ZFAND5, ZFP36, ZFP36L1, ZFP36L2, ZNF292, ZNF331, ZNF683, ZNF706, ZNF800, ZWINT, ZYX
